Paper: PMC9492672 (part 7 of 35)
Gene lists read by software from the paper's tables and supplementary files (Rummagene). Names were converted to human gene symbols, whatever the organism studied; row order is not kept.

Column: 41467_2022_33140_MOESM5_ESM.xlsx-322320_3_data_set_6842449_rh6lh-OPC_Knn_m8
Caption: segregation, we identified pathways that are differentially weighted in each microglia subtype using gene module**2**  Supplementary Data 2
Genes (362): AATF, ABCB4, ABI1, ABTB2, ACAN, ADAM22, ADAMTS17, ADAMTS9, ADCY10, ADD3, AGPAT4, AGTPBP1, AKAP8L, ANGPTL2, ANKRD44, APPL2, ARFGEF2, ARFGEF3, ARHGAP35, ARHGAP5, ARHGEF10L, ARHGEF11, ARHGEF2, ARHGEF7, ARID4B, ATAD3A, ATL1, ATP6V0A2, BACE1, BCAR1, BCAS1, BMF, BMPER, BRINP1, C14orf93, CADPS2, CAMSAP2, CAP1, CATSPERG, CATSPERQ, CAVIN4, CCDC112, CCDC148, CCNY, CD46, CDK19, CDYL2, CEP43, CFAP20, CHD7, CHP1, CILK1, CLIC4, CLMN, CLSTN2, CMC2, COL28A1, COL8A1, COL9A1, COL9A2, CPNE2, CPQ, CRLS1, CTSO, CTTNBP2, CYFIP2, CYRIB, DCDC1, DCT, DCUN1D2, DCX, DENND4A, DENND5A, DGCR2, DHX35, DIXDC1, DLG1, DNAAF9, DNM2, DNM3, DYNLT5, E2F3, EEIG1, EFCAB11, EIF4G3, ELF1, ELMO1, ELOVL7, ELP2, EML5, ENPP6, EPB41L2, EPS15, ERBB3, ERBB4, ERBIN, ERCC8, ETNK1, ETV6, FA2H, FAM13B, FAM13C, FAR1, FBXO21, FHL2, FITM1, FMNL2, FNIP2, FRMD4A, FRMD4B, FRMD5, FYB1, FYB2, FYN, GAB1, GALNT10, GALNT2, GAS7, GK5, GNA12, GNAI1, GPC3, GRB14, GRIA2, GSK3B, HDAC9, HEATR5A, HFM1, HIPK2, HMGCR, HSPA12A, IFT88, IGSF11, IGSF9B, INPP4A, ISM2, ITPR2, JAZF1, KANK1, KAT2B, KAZN, KCTD8, KIAA0232, KIAA0319L, KIAA1549, KIAA1958, KIF21A, KLF7, KLHL29, KLHL5, LIMA1, LIMS2, LPAR1, LRFN1, LRIG2, LRRC42, LSAMP, LSS, MACF1, MACO1, MAML2, MAMLD1, MAN2A1, MAP4K4, MAP4K5, MDGA2, MEGF11, MLANA, MMP16, MMS19, MOB3B, MOCOS, MOG, MPP4, MPZL1, MRPS18A, MTHFD1L, MTMR2, MYCL, MYO1A, MYO5A, MYO7B, MYRF, NAPEPLD, NBAS, NCAM1, NCKAP1, NCOR2, NFASC, NFIX, NGF, NID2, NOC3L, NPAS2, NTN1, NUMA1, NUP42, OAZ2, OCA2, OLA1, OPHN1, OSBP2, OSBPL1A, PACRG, PADI2, PCDH7, PDCD4, PDE4B, PDE5A, PDGFC, PEAK1, PELI2, PHACTR1, PHACTR4, PHYHIPL, PKP4, PLCD1, PLCE1, PLD1, PLEKHA2, PLXNB3, PMP2, POLB, POLR2F, PPFIBP1, PPP1R16B, PPP1R21, PPP2R2B, PRAG1, PRICKLE1, PRKCB, PRRX1, PSEN1, PSPC1, PTPRE, PTPRJ, PTPRO, PYGL, QKI, RALGPS2, RAPGEF1, RASGEF1B, RBP3, RBPJ, RCN2, RFTN2, RGL1, RGS9, RIN2, RINL, RNF13, RTKN2, RTN4, RYBP, RYR3, SACK1D, SAMD12, SANBR, SAPCD2, SCARB2, SDK1, SEC14L5, SEMA3D, SEMA5A, SEMA5B, SERINC5, SGCD, SGIP1, SGK1, SH3BP4, SH3GL3, SH3RF3, SHROOM4, SIK3, SIL1, SIPA1L2, SIRT2, SLC10A7, SLC1A1, SLC24A2, SLC25A13, SLC35D4, SLC38A10, SLC44A1, SLC45A3, SMAD2, SMARCA4, SMARCAD1, SMOC1, SMTNL2, SMURF1, SMYD3, SNX1, SNX30, SNX7, SOX10, SOX6, SPNS2, SPPL3, SPSB1, SPTLC2, SQLE, SRCIN1, SSH2, STAU2, STIM1, STK32A, STRIP2, STRN, SUSD6, TBC1D8, TBPL1, TCF12, TCF7L2, TESK2, TFEB, TGDS, TGFB3, TGFBR1, THOC2, TMC6, TMEM108, TMEM117, TMEM132B, TMEM163, TMEM63A, TMTC2, TMTC4, TNR, TNS1, TNS3, TPM1, TRIO, TRIT1, TSPAN5, TTC27, TTC8, TTLL11, TTLL9, TULP4, UBAP2, UBE2E1, UBE2Z, UBTD1, UGT8, UST, VAMP7, VILL, VLDLR, VRK2, WASF1, WIPF1, XPNPEP1, YPEL2, ZEB2, ZMYND8, ZNF23, ZNF365, ZNF37A, ZNF516, ZNF804A, ZNF827

Column: 41467_2022_33140_MOESM5_ESM.xlsx-322320_3_data_set_6842449_rh6lh-OPC_Knn_m9
Caption: segregation, we identified pathways that are differentially weighted in each microglia subtype using gene module**2**  Supplementary Data 2
Genes (290): A1CF, AASDHPPT, ACTA2, ADAM2, ADGRG3, ADI1, ADRB1, AGBL3, AKAP1, ALKBH8, ANGPT2, ANGPTL3, ANKRD31, AP3M1, APAF1, ARG2, ARMC8, ATG14, ATG5, BAG3, BAZ1A, BCCIP, BICC1, BRD8, BSDC1, BTBD18, C11orf65, C12orf57, C14orf132, C18orf63, CALB1, CARNMT1, CBX5, CC2D2A, CCDC180, CD5, CDC23, CDK12, CDK5RAP1, CEACAM20, CEACAM8, CENPE, CEP295, CEP57L1, CEP63, CERT1, CHRDL2, CHRFAM7A, CKMT2, CLCC1, CLDN2, CLYBL, CNGB3, COL19A1, COL4A3, COL6A6, COPB2, CPB2, CPT2, CRYBG3, CSE1L, CTBS, CTNNA1, CTNNA3, CWF19L2, CYP3A4, DCP2, DHX32, DNAI1, DNAJC2, DRC3, DUOX1, DUSP16, DYDC1, E2F5, EIF4ENIF1, ELK3, EMID1, ENO4, ENTPD1, ERO1B, ERP44, ESR2, EXOSC2, FAAH2, FABP2, FAM149B1, FAM186B, FBXL2, FBXO41, FCRLB, FGD5, FGF1, FILIP1, FILIP1L, FMO5, FSD2, GAMT, GAS2L2, GKAP1, GLE1, GLS2, GP2, GPR149, GPR87, GRM6, GSR, HADHB, HLTF, HMGCS1, HRG, HSD11B1, HTR2B, HTR3B, IGF2BP3, IKZF3, IMMP1L, INO80C, INSYN2A, IQCK, IRAK2, ITGA11, ITIH2, JKAMP, KCNB2, KCNJ13, KCNQ1, KDELR3, KIN, KLK4, KRT12, KRT23, LAPTM5, LAS1L, LIMK2, LIPA, LOXL2, LPCAT1, LPO, LRP2BP, LRRC19, LRRC34, LRRC39, LRRC75A, LRRC9, LRRD1, LRTM1, LSM14A, MACROD1, MAGI3, MBOAT2, MCMDC2, METTL16, METTL21A, MFSD6, MIS12, MMAB, MMP24, MPHOSPH8, MRPL19, MTMR8, MYBPC1, MYH6, MYO16, MYOM1, MYOM2, MYOZ2, NAA20, NCOA3, NDFIP1, NDST4, NEMP2, NFE2L1, NFE2L3, NIPAL1, NLRP1, NME9, NRBP1, NSUN7, NWD1, OTC, P4HTM, PANK2, PAPPA, PARD6G, PAWR, PDE6C, PEX13, PIGF, PJVK, PKD2L2, PLS1, PLTP, PLXNC1, PMCH, PNN, POLR2C, PON1, PP2D1, PPP1R3E, PPP2R3A, PRC1, PRKD2, PRKD3, PRSS48, PSIP1, PTPN12, RAB3GAP2, RANBP3L, RAPH1, RARRES1, RASA1, RASGRP1, RB1, REEP5, RIGI, RNF121, RP9, RTCA, RTRAF, RUNX2, SAMD14, SAP130, SAV1, SBK2, SCEL, SCUBE3, SEMA3A, SETDB1, SETDB2, SH2D4A, SH3KBP1, SHOC1, SLC11A2, SLC16A4, SLC22A4, SLC25A31, SLC28A2, SLC41A2, SLC9A2, SLC9B1, SMC4, SNTG1, SOS1, SP2, SPAG16, SPATA9, SPPL2A, SPTLC3, SRRM2, SRSF12, STMP1, STPG2, SUGCT, SYCP2, SZRD1, TAF1D, TBC1D9B, TCAIM, TFEC, TIMP3, TM4SF20, TMEM170B, TMEM184C, TMF1, TMLHE, TNPO3, TOM1L1, TRAF3IP2, TRIM42, TRPC5, TRUB2, TTC23, TTC4, UQCC5, USP49, VPS13A, VRK1, WASF3, WASHC5, WNT2B, WWP1, XPC, ZCWPW2, ZDHHC15, ZFP82, ZNF140, ZNF235, ZNF569, ZSCAN30

Column: 41467_2022_33140_MOESM5_ESM.xlsx-322320_3_data_set_6842449_rh6lh-OPC_Knn_m10
Caption: segregation, we identified pathways that are differentially weighted in each microglia subtype using gene module**2**  Supplementary Data 2
Genes (261): ABCA2, ABCC6, ABHD16A, ACBD3, ACER3, ACSS2, ACTR1B, ACVR1C, ADA, ADCYAP1, ADISSP, AFAP1, AIDA, ALDH3A2, ALDH7A1, ANP32B, AP5M1, ARHGEF28, ARSL, ATF1, ATG7, BGN, BLTP3A, BOK, BORCS5, C1S, CA12, CAPN2, CAPN3, CARNS1, CAV2, CCDC66, CD2AP, CDC42EP1, CDSN, CENPU, CEP128, CERS2, CHTF18, CLEC3B, CLHC1, CLOCK, CLPTM1, CLUL1, CNNM3, CNOT6, COL1A2, COX19, CTU1, CYB5R1, CYYR1, DCAF17, DDX41, DFFB, DNAJC18, DOCK8, DPM1, DRG1, DSTYK, DTX2, ECM2, EIF2D, EIF3B, ENOSF1, EPHB2, ESR1, F10, F13A1, FABP4, FAM91A1, FAR2, FASTKD1, FBXL5, FBXO16, FBXO28, FBXO38, FKBP14, FLI1, FNBP4, FOXK2, FOXP2, FOXRED1, FRZB, FZD6, GABPA, GALNT1, GALNT17, GATAD2A, GCC2, GDE1, GDPD1, GET3, GLI1, GNPTG, GPKOW, GPX3, GSE1, GYG2, HAS2, HAT1, HBM, HDAC11, HELLS, HERC6, HNMT, HSDL2, HSPA4, HSPA4L, IFFO1, IFT54, IGF2R, IGFBP6, IMP4, INTS12, INTU, IP6K2, ISM1, ITPKB, JAKMIP2, KCNIP3, KCNK12, KPNA6, KTN1, L3MBTL3, LCA5, LGI1, LPCAT3, LRP3, LRWD1, LYPD8, LZTS2, MAMDC2, MANBA, MAP1LC3A, MAP3K14, MBNL3, MCCC2, MCM9, MCOLN1, METTL6, MFAP5, MICAL1, MIER1, MINK1, MPHOSPH9, MRPL41, MXD4, MYOCOS, NCOA5, NDUFAB1, NDUFAF1, NELL1, NPAT, NR2C2, NR2C2AP, NRIP2, NUDT5, OXNAD1, P2RY13, PACSIN2, PAK2, PBDC1, PGM3, PLA2G7, PLEKHA8, PLOD2, POLD3, POLR3B, PPCS, PPIL4, PPM1F, PPP1R12C, PPP1R37, PRDM4, PRKCG, PRMT2, PRR14L, RANBP3, RBL2, RBM14, RETN, RGS12, RIC1, RILPL1, RMND1, RNF149, RNF168, RNF175, RNF2, RNF214, RNF38, RPRD2, RPS18, RUVBL2, S100A16, S100A6, SEC24A, SEMA3C, SEMA6B, SGSH, SGSM1, SLC16A2, SLC25A25, SLC25A26, SLC30A3, SLC35A5, SLC35D1, SOAT1, SPATS2, SPG11, SPHK2, ST14, STAG2, STAM2, STAMBP, STAT5A, SUN2, SUPT16H, SV2B, SWI5, TBC1D15, THAP3, THAP6, TMEM100, TMEM123, TMEM209, TMEM231, TMEM59, TPK1, TRAF4, TRANK1, TSPAN15, TTC21B, TTL, TTYH3, UBE3B, ULK2, UPF3A, USP28, VIRMA, VSTM2A, VTN, WDR41, WDR43, WDR73, WHAMM, WIPI1, WNK1, XYLB, YES1, ZBTB11, ZBTB24, ZMPSTE24, ZMYM1, ZNF124, ZNF143, ZNF549, ZNF605, ZNF681, ZNF821, ZNHIT2

Column: 41467_2022_33140_MOESM5_ESM.xlsx-322320_3_data_set_6842449_rh6lh-OPC_Knn_m11
Caption: segregation, we identified pathways that are differentially weighted in each microglia subtype using gene module**2**  Supplementary Data 2
Genes (156): ABI3BP, ACBD4, ACSS3, AHNAK, ANGPT1, ANXA3, APCDD1, ARHGAP28, ARHGAP29, ARHGAP6, ATP1A4, BMP5, BMP6, BNC2, C7, CAMP, CCDC125, CCDC68, CCN2, CCN4, CDK2, CEMIP, CFHR5, CHST15, CNPY4, COL12A1, COL6A3, COLEC12, CPED1, CRABP2, CTDSP2, CX3CL1, CXCL12, DCN, DDR2, DPP4, EBF1, EDNRA, EFNB1, EGFLAM, EPHA3, EPHA7, EPHX1, FAM20A, FAT4, FGD4, FHL5, FMOD, FN1, FOXC1, FOXC2, GMDS, GREB1, GUCY1A1, GULP1, HBB, HLA-E, HOXA4, HOXB2, HOXD3, IGF2, IGFBP2, IGFBP7, JAK2, KCNK2, KDR, LAMA1, LAMA2, LAMC1, LAMC3, LATS2, LEPR, LMOD1, LNX2, LRIG3, LRRC17, LTF, LUM, MAN1C1, MAP3K20, MAPK4, MPZL2, MROH6, MYH9, MYO1B, MYOF, NET1, NFATC4, NICOL1, NID1, NOTCH3, NR2F2, OGN, OSR1, PARD3B, PCCA, PCOLCE, PDE1A, PDGFRB, PHACTR2, PLA2G4A, PLXDC1, PNMT, POU4F1, PRDM6, PRG4, PRIM2, PRKAG2, PSTPIP2, PTPN13, RASL12, RBMS3, RBPMS, RIPK1, RND3, RSPO2, S100A12, S100A8, S100A9, SFRP2, SHCBP1, SKAP2, SLC13A3, SLC13A4, SLC16A12, SLC22A2, SLC22A6, SLC22A8, SLC2A12, SLC6A1, SLC6A12, SLC6A13, SLC6A20, SLC7A11, SLCO2B1, SNTB1, STRA6, SYNPO2, TBX18, TBX3, TGFBI, TGFBR2, TGFBR3, THSD4, TLCD4, TLR3, TMEM51, TNFRSF19, TRH, TTR, UACA, VCAM1, VIM, WDR86, WWTR1, YAP1

Column: 41467_2022_33140_MOESM5_ESM.xlsx-322320_3_data_set_6842449_rh6lh-OPC_Knn_m12
Caption: segregation, we identified pathways that are differentially weighted in each microglia subtype using gene module**2**  Supplementary Data 2
Genes (66): ACOT12, AGO4, ALDH2, ATOH8, BMP1, BNIP3L, CARMIL2, CD22, CLINT1, COA5, DISP1, EDRF1, EHD4, ETS1, FEZ2, FYCO1, GART, GET4, GLIS1, HACD1, HEXB, HOOK2, ID4, IMMT, IRX5, KCNJ12, KIF26B, KIFC3, LAMTOR2, METTL17, MFF, MOB1B, MRTFA, NETO2, NOL4L, OTULIN, PHLDB1, POLE4, PRKAR2A, RABL6, RGR, RUBCN, SAMTOR, SELENOM, SLC12A8, SLC18B1, SMC1A, SPACA6, TARBP1, TERF2, TLE5, TMEM42, TMEM97, TOM1L2, TSC22D4, TSG101, UBQLN1, USP46, UTP23, VAC14, WWC2, YIF1B, YJEFN3, ZC3H6, ZNF652, ZSWIM7

Column: 41467_2022_33140_MOESM5_ESM.xlsx-322320_3_data_set_6842449_rh6lh-OPC_Knn_m13
Caption: segregation, we identified pathways that are differentially weighted in each microglia subtype using gene module**2**  Supplementary Data 2
Genes (52): ABCD2, AGBL2, AHSP, ANKRD33B, BMS1, C3orf18, CACNG2, CBLN4, CTCF, DDX52, DECR1, DHRS3, DMRTB1, FAM20C, FBLN5, FBXO8, FGGY, GPC1, GRAMD2A, IRGQ, LRP8, LRRC4B, LTBP4, MAP3K15, MAPKAPK3, MFN1, MFSD2A, NUDT9, PLAA, PLEKHM2, POLD2, PRKCQ, PRPF31, PRTN3, RAP1GAP2, RND1, RNF144B, RTN2, SLC25A39, SLC43A3, SLC7A1, SLC9A6, SNX2, TIMM8B, TIMMDC1, TMEM144, TOGARAM1, TOR1AIP1, TSPAN3, UBE2S, XRCC1, ZFYVE26

Column: 41467_2022_33140_MOESM5_ESM.xlsx-322320_3_data_set_6842449_rh6lh-OPC_Knn_m14
Caption: segregation, we identified pathways that are differentially weighted in each microglia subtype using gene module**2**  Supplementary Data 2
Genes (49): ARHGAP27, ARMH1, BEST4, C11orf97, C8orf34, CAT, CCDC170, CDHR4, CEP126, CFAP221, CFAP299, CFAP58, CFAP69, DNAAF11, DNAH11, DNAH2, DNAH6, DNAH9, DNAI3, DNAI4, ECT2L, EFCAB6, EFHC2, EYA4, FANK1, FREM2, FRMPD2, GASK1A, GLIS3, GPN2, HARBI1, HOATZ, HYDIN, KREMEN2, LRGUK, LRP2, LRRIQ1, MATCAP2, MYB, NEK11, ODAD2, PBXIP1, PCNX4, SPAG17, SPEF2, TMEM232, UNC13C, WDR19, ZNF501

Column: 41467_2022_33140_MOESM5_ESM.xlsx-322320_3_data_set_6842449_rh6lh-OPC_Knn_m15
Caption: segregation, we identified pathways that are differentially weighted in each microglia subtype using gene module**2**  Supplementary Data 2
Genes (53): ABLIM2, ADCY5, ARL5A, ATP6AP1, BCL2L13, BLTP2, CCDC12, CCDC158, CCDC30, CCDC57, CEP97, CLEC11A, CNOT10, CREB3, CRISPLD2, DDX51, DNMT3A, DYNC2LI1, EIF2AK3, EIF2S1, EPRS1, EXOSC10, FZD9, HCK, HOXD8, IFT25, IRF4, ITGB5, KANK2, METTL24, MGAT4D, MOSPD2, MPP3, NEDD9, PCGF6, PPP2R2A, RECK, ROR1, RTN4RL1, SCLY, SOX4, SPRED3, TAF3, TLDC2, TTLL12, USP45, USPL1, VPS25, VTA1, WBP11, XPO4, ZBTB46, ZDHHC21

Column: 41467_2022_33140_MOESM5_ESM.xlsx-322320_3_data_set_6842449_rh6lh-OPC_Knn_m16
Caption: segregation, we identified pathways that are differentially weighted in each microglia subtype using gene module**2**  Supplementary Data 2
Genes (42): ALKBH2, ARHGAP33, ASIC4, BUB1B, C2orf76, CATSPERT, CCBE1, CCDC91, CHL1, CNTN5, COLQ, CORO2B, CSF1, CWC25, EIF3H, ELAPOR2, ENPEP, HTR7, IMMP2L, ITK, JPH3, LAMA5, LDAH, MACROD2, MIPOL1, MKLN1, NREP, PAMR1, PECAM1, PFKFB2, PLXDC2, PODN, PRKG1, RBBP6, SLC2A13, SRRM4, TNFSF13B, TP63, UBE2V1, UBL3, UNC5D, WDFY2

Column: 41467_2022_33140_MOESM5_ESM.xlsx-322320_3_data_set_6842449_rh6lh-OPC_PG_m1
Caption: segregation, we identified pathways that are differentially weighted in each microglia subtype using gene module**2**  Supplementary Data 2
Genes (1058): ABCA3, ABCA5, ABCB8, ABCC5, ABHD14A, ABHD16A, ABHD18, ACAD10, ACAD9, ACBD3, ACER3, ACOT8, ACSBG1, ACSL6, ACSM5, ACTL6B, ACTN1, ACTN4, ACY3, ADA, ADAMTS3, ADD2, ADGB, ADGRB2, ADISSP, ADPGK, AEBP1, AFG1L, AGPAT1, AKAP10, AKAP8, ALDH5A1, ALG12, ALKBH1, ALS2, AMN1, ANAPC5, ANAPC7, ANGEL2, ANKFY1, ANKRD27, ANKRD40, ANO1, ANO2, ANO8, ANP32A, ANXA4, ANXA5, AP2A2, AP4S1, APEH, APLF, APOA4, AQR, AREL1, ARFGEF2, ARFRP1, ARHGAP17, ARHGAP23, ARHGEF40, ARK2C, ARL13B, ARL8A, ARMC1, ARMC9, ARMCX1, ARNT, ARRDC2, ASB7, ASCC1, ASH2L, ASIC1, ASMTL, ASXL2, ATF1, ATF6, ATG16L1, ATG4D, ATL3, ATP2A1, ATRN, ATXN2L, AVIL, AXL, AZI2, B3GALNT2, B3GNT7, BACE2, BAHCC1, BAIAP2L1, BARD1, BAZ2A, BBS7, BCAP31, BCAR3, BCL7C, BCLAF3, BCS1L, BEAN1, BGN, BHMT, BMPR1A, BNC2, BNIP2, BOD1, BOD1L1, BOP1, BPHL, BPI, BPTF, BRCC3, BRD9, BRIP1, BSG, C10orf88, C11orf58, C15orf40, C19orf81, C1QTNF2, C1S, C2, C9orf153, CA5A, CA9, CACNG1, CACUL1, CAGE1, CAMP, CAPN2, CAPZA1, CARD11, CARD19, CARS2, CAST, CBFA2T2, CCDC102B, CCDC117, CCDC126, CCDC171, CCDC186, CCDC191, CCDC192, CCDC24, CCDC40, CCDC85C, CCDC88C, CCDC97, CCHCR1, CCNL2, CCNT2, CCPG1, CCS, CD58, CD96, CDC27, CDC42SE2, CDCP1, CDH5, CDK10, CDK13, CDKL1, CDS2, CEP164, CEP41, CEP44, CEP70, CEP76, CEP83, CEP95, CFAP20DC, CHCHD7, CHD1L, CHD8, CHFR, CHORDC1, CHRND, CHTF18, CHTOP, CHUK, CIAO2A, CLCN2, CLIC2, CLIC6, CLK1, CLK4, CLMP, CLNK, CLPB, CLPTM1, CLPX, CMTM4, CMTM5, CMTR1, CNNM3, CNST, CNTFR, CNTN2, COG1, COG4, COG7, COL21A1, COL25A1, COL3A1, COL9A3, COMTD1, COPA, COQ2, COQ9, CORIN, COX11, CPLX4, CPSF3, CPXM2, CR2, CRACD, CREB1, CREBZF, CRK, CRTC1, CRY1, CRYL1, CRYZL1, CSNK1G2, CSRP1, CTDSPL2, CTNNAL1, CTPS1, CTSA, CTU1, CUEDC1, CWF19L1, CYFIP1, CYP20A1, CYP46A1, CYP51A1, DAPK1, DCAF10, DCAF17, DCAF7, DCP1A, DCPS, DCTD, DDB2, DDO, DDX17, DDX46, DDX50, DDX6, DENND4B, DEPTOR, DFFB, DGAT1, DGKE, DGKK, DGKQ, DHDDS, DHDH, DHTKD1, DHX30, DHX34, DIP2A, DLD, DLG5, DLST, DNAAF4, DNAJC3, DNMT1, DNTTIP2, DOCK8, DPH1, DPY19L4, DRC4, DSTYK, DUSP11, DUSP22, ECHDC1, ECHDC2, ECI2, EEPD1, EFNB1, EFTUD2, EHMT1, EIF1AX, EIF2AK2, EIF3B, EIF4EBP1, EIF4G2, EIF5, ELAVL1, ELAVL3, ELF2, EML1, ENTPD6, EPG5, EPHB2, EPHX1, EPS15L1, EPSTI1, ERCC6, ERN1, ERO1A, ESR1, ETFA, ETFDH, ETNK2, ETV7, EXOC6, EXOSC8, EYS, FABP4, FABP7, FAM133B, FAM161A, FAM169A, FAM185A, FAM227B, FANCG, FANCM, FAR2, FBF1, FBH1, FBXL19, FBXL20, FBXO42, FBXW2, FCF1, FDXR, FECH, FERMT2, FGD3, FGF2, FGFR1OP2, FKBP15, FKBP5, FKBP7, FLNA, FLNB, FMNL1, FOLR2, FOXP2, FOXRED1, FRMD3, FRMD6, FRRS1L, FUBP3, FUZ, G2E3, GALNT11, GALNT18, GATB, GCN1, GCNT7, GFM1, GFUS, GGA2, GLYR1, GMFG, GMPR, GNAI3, GNPTAB, GOLGB1, GOLM1, GON4L, GPR176, GPR75, GRAMD1C, GSDME, GSPT1, GSS, GTF3C1, GTPBP10, GTPBP8, H2BC18, HBB, HBM, HDAC1, HDAC10, HDAC4, HDDC2, HDHD5, HEATR1, HEBP1, HECTD4, HEG1, HELQ, HEMK2, HERC5, HGS, HHAT, HIGD1B, HLA-DRB5, HMMR, HNRNPA2B1, HNRNPUL1, HOXA4, HOXA7, HPS4, HPS5, HSF2, HSH2D, HSPG2, HVCN1, HYCC2, ICE1, ID1, IDH2, IFNAR1, IFNGR2, IFT122, IFT43, IFT56, IFT81, IGF2R, IGFBPL1, IGSF1, IGSF8, IL12RB2, IL20RB, IL6ST, ILKAP, ILRUN, IMP4, ING5, INPP5B, INTS13, INTS8, IQCE, IQGAP1, IQGAP2, IRAK1BP1, IRAK3, IRS2, IRX1, IRX6, ITGA3, ITLN1, ITPKB, ITSN1, JADE1, JMY, JOSD2, JUP, KAT2A, KATNAL2, KATNBL1, KATNIP, KCNH4, KCNJ2, KCNK12, KCNMB1, KCTD2, KCTD20, KDM1B, KDM7A, KIAA0408, KIAA0753, KIAA1614, KIAA1755, KIFBP, KLC2, KLF15, KLF6, KLHDC1, KLHL20, KLHL22, KLHL27, KLK8, KMT2E, KMT5B, KPNA6, KRAS, KREMEN1, KY, KYAT3, KYNU, LACTB2, LAMP5, LARS2, LAYN, LEO1, LHFPL2, LIN54, LINS1, LLPH, LMAN2L, LMLN, LMNA, LONP2, LPIN1, LRCH3, LRFN3, LRIG3, LRP3, LRRC31, LRSAM1, LRWD1, LSP1, LTAP1, LTF, LYN, LYPD8, MACROH2A1, MAD1L1, MALL, MAML1, MAML3, MAN1B1, MANBA, MAOA, MAP2K3, MAP3K13, MAP3K14, MAP3K21, MAP3K3, MAP3K4, MAP3K9, MARK2, MAVS, MCAT, MCHR1, ME1, ME2, MECR, MED1, MED14, MED15, MEGF8, MEI4, MEOX2, METAP1D, METTL26, METTL6, MFSD11, MICAL1, MICAL3, MICU1, MICU2, MIER1, MIER3, MIGA1, MIGA2, MINDY2, MINDY4, MINPP1, MIS18A, MKS1, MLLT6, MMRN2, MOBP, MOGAT1, MORC3, MORN4, MPDU1, MPHOSPH10, MPHOSPH9, MPP2, MREG, MROH6, MRPL48, MRPS18A, MRS2, MS4A7, MSH2, MSI1, MTA3, MTDH, MTF1, MTF2, MTO1, MTX1, MYH11, MYO3B, MYO9B, MYOCOS, N4BP1, N4BP2L2, NAA15, NAA25, NAA35, NAB1, NAE1, NAPG, NASP, NAT10, NCOR1, NDRG1, NDUFS1, NECAB2, NECAP1, NECTIN4, NEK9, NEURL2, NF2, NFAT5, NFE2L2, NFX1, NFXL1, NHSL2, NINL, NLN, NLRC5, NLRX1, NOL10, NOL11, NOP53, NPL, NR2C2AP, NRDC, NRDE2, NRIP2, NSMAF, NSMCE1, NSRP1, NT5C2, NTAN1, NTN4, NUB1, NUDCD3, NUFIP2, NUP153, NUP160, NUP214, NUP88, NVL, OLFML2A, OPRL1, ORC4, OSTF1, OTUD7A, OTUD7B, P2RX4, P3H4, PACSIN2, PADI4, PAF1, PAFAH1B3, PAICS, PALS1, PAM16, PARP4, PAXBP1, PAXIP1, PCF11, PCID2, PDE6A, PDGFRB, PDIA3, PDIA4, PDK2, PDLIM3, PDS5A, PEMT, PEPD, PEX7, PFKFB1, PFKFB3, PGBD1, PGLYRP1, PGS1, PHF12, PHF6, PHKA2, PHKG2, PHLDB3, PHTF1, PHTF2, PHYH, PHYKPL, PICK1, PIGB, PIGU, PIP5K1A, PIP5K1B, PISD, PKD1, PKM, PLA2G12A, PLBD2, PLCD4, PLEKHA4, PLSCR4, PMEPA1, PNISR, POC1B, POLR1E, POLR2A, POLR3A, POLR3F, POU6F2, PPARA, PPEF2, PPIL6, PPM1F, PPP2CA, PPP2R1B, PPP2R2D, PRCP, PRIM2, PRKCI, PRKDC, PRMT2, PRMT8, PRP4K, PRPF40B, PRPSAP2, PRUNE1, PRX, PSMA6, PSMD11, PSMD5, PSME3IP1, PSMF1, PSMG2, PTGES3, PTPA, PTPN1, PTPRR, PTTG1IP, PYGM, QSOX1, QSOX2, QTGAL, RAB11FIP3, RAB22A, RAB8B, RACK1, RAD17, RAD23A, RANBP10, RANBP9, RAPGEF3, RAPGEFL1, RASD1, RASGEF1A, RASGEF1C, RASSF2, RAVER1, RBCK1, RBM14, RBM19, RBM23, RBM45, RBM4B, RBPMS2, RBX1, RCAN3, RCBTB2, RCL1, RDH11, REEP1, REST, RFC1, RFC5, RGS10, RGS12, RGS20, RIC3, RIOK3, RMC1, RMDN1, RMND1, RMP64, RNASEH2C, RNF122, RNF38, RPAP1, RPS6KA2, RRAGB, RSBN1L, RSRP1, RTKN, RUFY2, RUSF1, S100A12, S100A4, S100A8, S100A9, SAMD4B, SAP18, SAP30BP, SARAF, SARM1, SAXO1, SBK1, SCN4B, SCRN3, SCTR, SEC16A, SEC22C, SEC24B, SEC31A, SECISBP2, SEL1L2, SELENOT, SERAC1, SERBP1, SESTD1, SETDB1, SF3B3, SFI1, SFMBT1, SFT2D1, SFXN3, SFXN4, SGSM1, SH3GL1, SH3GLB1, SHMT2, SHQ1, SIAH2, SIMC1, SIN3A, SIRPD, SIRT3, SKAP2, SKIC8, SLC25A17, SLC25A25, SLC25A26, SLC26A1, SLC26A2, SLC28A1, SLC2A8, SLC30A1, SLC30A2, SLC30A3, SLC35A1, SLC35F6, SLC36A4, SLC38A12, SLC39A14, SLC44A2, SLC6A9, SLC7A8, SLCO3A1, SLF2, SLFN11, SLMAP, SLTM, SMAD4, SMAD5, SMC2, SMG6, SMIM43, SMPD2, SMPDL3B, SNRNP70, SNX14, SOCS7, SORD, SPACA9, SPATA16, SPATA20, SPATA21, SPATA7, SPEN, SPHK2, SPRTN, SREBF1, SRFBP1, SRSF10, SRSF4, SRSF5, SS18L1, SSH1, ST7L, STAG3, STARD8, STAT2, STK24, STK33, STOX1, STRADA, STT3A, STX12, STX1B, STX5, STX7, SUMF1, SUPV3L1, SUV39H2, SYCE3, SYDE2, SYNGAP1, SYPL2, SYT12, SYTL4, TADA2A, TAF4B, TAOK1, TASP1, TATDN3, TBC1D14, TBC1D22B, TBCD, TBL1X, TBX15, TCEANC2, TCF19, TCF20, TCF7L1, TCFL5, TCTN1, TEKT1, TENM4, TERF1, TESK2, TFAP2D, TFCP2, TFCP2L1, TGS1, THRAP3, THUMPD2, TIAM1, TIMM13, TIMM22, TIMM44, TJP3, TLR3, TMBIM1, TMCC1, TMEM106B, TMEM116, TMEM123, TMEM164, TMEM168, TMEM208, TMEM41B, TMEM67, TMEM80, TMOD1, TMSB10, TNFRSF10A, TNRC6B, TOGARAM2, TOMM40, TOPBP1, TP53INP1, TPCN1, TPD52L2, TPGS1, TPGS2, TPM2, TRA2B, TRAFD1, TREM2, TRIM27, TRIM4, TRIM58, TRIR, TRMT10B, TRMT2B, TRMT61B, TRPV1, TSHZ3, TSPAN11, TSPYL2, TSTD3P, TTC5, TTPAL, TUB, TUBD1, TUBGCP4, TUFT1, TXNIP, TYSND1, U2SURP, UBA3, UBA5, UBAP2, UBE2G2, UBN1, UBR1, UBR2, UBXN2A, UGT2B4, UHRF2, UNC45A, UNC5B, USH2A, USO1, USP16, USP42, USPL1, UTP18, VAPA, VGLL4, VIPAS39, VMP1, VPS16, VPS25, VPS26A, VPS35L, VPS45, VSTM2A, WARS1, WASF2, WASL, WDR26, WDR3, WDR48, WHAMM, WHRN, WNT10B, WRAP73, WSB1, WTIP, XRCC6, YARS1, YBX1, YY1, ZBTB10, ZBTB11, ZBTB40, ZC3H12B, ZC3H3, ZC3HAV1, ZCCHC2, ZCCHC8, ZER1, ZFP69, ZFP69B, ZFYVE28, ZFYVE9, ZMYND19, ZNF106, ZNF124, ZNF14, ZNF157, ZNF227, ZNF236, ZNF24, ZNF251, ZNF273, ZNF276, ZNF283, ZNF287, ZNF296, ZNF337, ZNF354B, ZNF354C, ZNF398, ZNF410, ZNF426, ZNF44, ZNF500, ZNF502, ZNF512, ZNF549, ZNF592, ZNF692, ZNF76, ZNF786, ZNF804B, ZNF891, ZNHIT6, ZSWIM4, ZYG11B

Column: 41467_2022_33140_MOESM5_ESM.xlsx-322320_3_data_set_6842449_rh6lh-OPC_PG_m2
Caption: segregation, we identified pathways that are differentially weighted in each microglia subtype using gene module**2**  Supplementary Data 2
Genes (956): AARS1, ABHD17B, ABHD8, ABTB1, ACHE, ACSL3, ACSL4, ACTR10, ACTR2, ACYP1, ADAMTS19, ADAMTSL5, ADGRG1, ADGRL2, ADGRV1, ADIRF, ADRA1A, AFTPH, AGAP2, AGAP3, AGMO, AGT, AHRR, AHSA1, AIP, AK1, AKAP11, AKAP12, AKAP13, ALKBH7, AMPD2, AMPH, ANAPC13, ANK1, ANKRD46, ANKRD9, ANTKMT, ANXA2, AP1G1, AP1S2, AP2A1, AP3M2, APBB1, APLP1, APLP2, APOE, APOLD1, AQP4, ARF5, ARHGDIA, ARHGEF9, ARL6IP5, ARL8B, ARPC2, ARPP19, ARRDC3, ASB13, ASB8, ASCL1, ATF4, ATP10B, ATP13A2, ATP1A1, ATP1B1, ATP2A2, ATP2B1, ATP2B2, ATP2B3, ATP5F1B, ATP5F1D, ATP5IF1, ATP5MC1, ATP5PB, ATP6AP2, ATP6V1A, ATP6V1B2, ATP6V1C1, ATP6V1F, ATP6V1G1, ATP6V1H, AURKAIP1, B4GALT2, B4GALT6, BAG1, BAG5, BAIAP2, BASP1, BATF3, BCAN, BCL11A, BEX3, BHLHE40, BLVRB, BOLA3, BRI3, BSCL2, BTBD3, BTBD8, BTF3, BUB3, BZW1, C1QB, C1QL1, C1QL3, C8orf88, CA11, CA2, CABP1, CALCA, CALM2, CALM3, CALR, CALY, CAMK1, CAMK2A, CAMK2B, CAMK2N1, CAMKK1, CAMKK2, CANX, CAP2, CAPZA2, CAPZB, CBX4, CBX6, CCDC127, CCDC136, CCDC25, CCDC32, CCDC85B, CCDC9, CCKBR, CCNI, CCSAP, CD164, CD63, CD74, CD9, CDC14B, CDC42EP5, CDIP1, CDK16, CDK17, CDK5, CDKL2, CDKL5, CDKN1B, CDKN2D, CELF3, CELF4, CELSR2, CEP112, CEP15, CEP68, CERK, CFAP157, CFAP36, CHADL, CHMP1A, CHMP5, CHN1, CHRNA2, CIAO2B, CIB2, CIRBP, CIT, CITED2, CKAP4, CKB, CLCN4, CLIP3, CLSTN1, CLSTN3, CLTA, CLTC, CLU, CLVS1, CNRIP1, CNTNAP5, COL4A6, COMMD6, COPS6, COPS7A, COPS8, CORO1A, CORT, COX5B, COX7A2, COX7A2L, COX7B, COX8A, CPE, CPLX2, CPNE7, CREBRF, CREG2, CRHBP, CRMP1, CRYAB, CRYM, CSNK2B, CSPG5, CTNNB1, CTSB, CTSL, CTTNBP2NL, CUL4B, CUTA, CWC15, CXCL14, CYP26B1, CYRIA, CYSTM1, DACT3, DAD1, DCK, DDX24, DDX3X, DDX5, DEGS1, DHCR24, DHX40, DIPK1B, DIPK1C, DIRAS1, DIRAS2, DKK3, DLG3, DLX1, DMAC1, DMP1, DNAJB14, DNAJB4, DNAJB6, DNAJB9, DNAJC24, DNAJC27, DNAJC6, DNM1, DOC2A, DPF1, DPP8, DPYSL2, DSTN, DUSP1, DUSP8, DYNC1H1, EDIL3, EDNRB, EEF1A2, EEF1E1, EEF1G, EFHC1, EFHD1, EFHD2, EFR3A, EGR1, EGR2, EGR3, EGR4, EIF1B, EIF3K, EIF4G1, ELOC, ELOF1, ELOVL4, EML4, EMX1, ENC1, ENDOG, ENO2, ENPP5, ENSA, EPHX4, EPN3, ERGIC1, ERMN, ESRRG, ETFB, ETS2, EXOSC4, EXPH5, EXTL2, FABP3, FAIM2, FAM131A, FAM220A, FAM241B, FAM3C, FAM81A, FAU, FBXL15, FBXW5, FBXW7, FEM1B, FEZF2, FHL1, FIS1, FKBP2, FKBP3, FMR1, FNDC5, FNTA, FOLH1, FOS, FOXO3, FRG1, FSCN1, FTL, FYRD1, FZD9, GABBR1, GABBR2, GABRA1, GABRA4, GABRD, GABRG2, GAD1, GADD45B, GADD45GIP1, GAP43, GATM, GDAP1, GDI1, GDI2, GET1, GFAP, GGNBP2, GIPC1, GLTPD2, GNAO1, GNAS, GNAZ, GNB1, GOLGA7, GOT1, GPAA1, GPAM, GPI, GPM6B, GPR107, GPR137, GPR22, GPR37, GPR37L1, GPRASP1, GPRC5B, GRB2, GRIN1, GRINA, GRK2, GRM3, GTF2H5, GUCY1B1, GUK1, H2AZ1, HACD3, HAPLN4, HAPSTR1, HBQ1, HECA, HEPACAM, HGFAC, HIKESHI, HIPK1, HIVEP2, HLF, HMGCLL1, HNRNPF, HOOK3, HPRT1, HRAS, HRH2, HRH3, HS3ST5, HSP90AA1, HSP90B1, HSPA5, HSPH1, HTATSF1, HTR2A, HTR2C, HTRA1, HYOU1, ID2, IDH3B, IFI27L2, IFNGR1, IFT22, IGFBP4, IGFBP5, IGIP, INA, ING2, IPCEF1, IPO7, IQCH, IQSEC1, IQSEC3, IRAG1, IRAK1, ITGAV, ITGB1, ITM2B, ITM2C, IZUMO4, JADE2, JAK1, JAKMIP1, KCNA2, KCNC1, KCNC2, KCNC3, KCNC4, KCTD17, KIDINS220, KIF5B, KIF5C, KIF9, KIFAP3, KLC1, KLF10, KLF9, KLHDC3, KNDC1, KPNB1, KRT17, KRTCAP2, L1CAM, LAMP2, LAMTOR3, LANCL1, LAP3, LCMT1, LGALS1, LGALS4, LGI2, LGI3, LHX2, LIMK1, LIN7B, LINGO1, LMAN1, LMO4, LONRF1, LRRC49, LUZP1, LYSMD2, LZTS1, LZTS3, MAGED1, MAL2, MAOB, MAP1A, MAP1B, MAP7, MAP7D1, MAP7D2, MAP9, MARCKS, MARF1, MAST3, MBP, MDH2, MED19, MED21, MED25, MEF2C, METTL9, MFN2, MGST3, MIB1, MIEN1, MKKS, MLLT1, MMD, MMGT1, MOAP1, MPG, MPP1, MRAS, MRI1, MRPL32, MRPL40, MRPL51, MRPS2, MRPS21, MT3, MTCH1, MTMR14, MTPN, MTUS1, MYG1, MYH3, MYL12B, MYT1L, MZT1, NAA38, NAP1L2, NAP1L3, NAPA, NCAN, NCDN, NCOA7, NDFIP2, NDUFA12, NDUFA13, NDUFA3, NDUFA6, NDUFA8, NDUFB11, NDUFB2, NDUFB3, NDUFB5, NDUFB7, NDUFB9, NDUFS3, NDUFS5, NDUFS6, NDUFS8, NECAB1, NEFH, NEFL, NEFM, NELL2, NEU4, NEUROD6, NFYC, NGEF, NICOL1, NKX6-2, NLGN3, NME1-NME2, NMT2, NPC2, NPM2, NPTX1, NPTXR, NPY, NR1D2, NR1H2, NR2F1, NR4A2, NRIP1, NRIP3, NRN1, NSF, NSG2, NSL1, NTAQ1, NUAK1, NUCKS1, NUCLEOLIN, NUDC, OAT, OCIAD1, OLFM1, OPN3, OTUB1, PACSIN1, PAFAH1B2, PAK1, PATJ, PCBP4, PCP4, PCSK1N, PDGFA, PDGFRA, PDIA6, PDP1, PDS5B, PDYN, PDZD11, PEG3, PFDN2, PFDN6, PFKP, PHB1, PHF24, PHPT1, PHYHIP, PIANP, PIBF1, PIGS, PIGT, PINK1, PIP4K2A, PIP4K2B, PJA2, PKIA, PLA2G4A, PLAAT3, PLEKHA7, PLEKHB1, PLEKHD1, PLEKHJ1, PLK2, PLLP, PLP1, PNKD, POFUT4, POGLUT1, POLR1D, PPA1, PPM1J, PPP1R14A, PPP2CB, PPP2R2C, PPP2R5D, PPP3CB, PPP4R2, PPT1, PRDM2, PRDX2, PRDX6, PRELID1, PRKACB, PRKAR1A, PRPF19, PRRT2, PSMA1, PSMA4, PSMB1, PSMB2, PSMB3, PSMB5, PSMC3, PSMD1, PSMD13, PSMD2, PSMD3, PSMD4, PSMD6, PSMD7, PSMD8, PSTPIP1, PTGES2, PTGIR, PTK2B, PTP4A2, PTPN11, PTPRN, PURA, PVALB, PWWP2A, PXDNL, PYURF, QDPR, RAB10, RAB12, RAB14, RAB15, RAB18, RAB2A, RAB39B, RAB5IF, RAB6A, RABAC1, RAC3, RACGAP1, RAD21, RANBP2, RAP1GDS1, RASSF5, RBFOX3, RBM18, RBSN, RDH5, RDX, REEP2, REM1, RETREG1, RETREG2, REX1BD, RGS3, RGS4, RGS5, RGS8, RNASE1, RND1, RNF11, RNF208, RNF220, RNF6, RNMT, RPH3A, RPL11, RPL18A, RPL23, RPL27, RPL28, RPL35, RPL35A, RPL36AL, RPL38, RPL8, RPL9, RPLP0, RPLP1, RPLP2, RPS11, RPS13, RPS15, RPS16, RPS23, RPS25, RPS28, RPS3, RPS5, RRM1, RSRC1, RTN1, RTN4, RTN4RL2, RUNDC3A, RUSC1, RWDD3, S100A1, SACS, SAP30L, SATB1, SATB2, SBDS, SCAMP5, SCAND1, SCG2, SCG5, SCGN, SCN1A, SCN1B, SCN2A, SCN2B, SCN9A, SCRT1, SDC3, SDHD, SEC11C, SEC14L1, SEMA7A, SENP5, SERF2, SERGEF, SERINC1, SERPINE2, SERPINI1, SETD6, SETD7, SF3B1, SF3B2, SGCE, SH2D5, SH3GL2, SHISA4, SHOX2, SIDT2, SLC12A2, SLC12A5, SLC17A6, SLC1A4, SLC22A17, SLC25A22, SLC25A3, SLC25A4, SLC25A46, SLC2A1, SLC30A5, SLC30A6, SLC36A1, SLC39A10, SLC4A4, SLC5A7, SLC60A1, SLC6A17, SLU7, SLURP2, SMARCA1, SMARCA5, SMC3, SMS, SMYD2, SNAP25, SNAP91, SNAPC2, SNCG, SNRPD1, SNX10, SNX16, SNX3, SOCS2, SOD1, SON, SORL1, SOX2, SPAG7, SPARC, SPARCL1, SPART, SRI, SRP14, SRPRB, SSBP3, SSBP4, SSR1, SSR2, SST, STAC2, STARD10, STARD3NL, STARD4, STEAP2, STIP1, STMN2, STOML2, STRAP, STXBP1, STXBP6, SUCLA2, SUV39H1, SV2A, SYN1, SYNCRIP, SYNJ1, SYNPO, SYNPR, SYP, SYT1, SYT11, SYT13, SYT4, SYT5, TAF6, TAGLN3, TAMALIN, TBR1, TCEAL2, TCEAL5, TEF, TERF2IP, TF, TGM1, THRA, THY1, TIMP1, TIMP2, TKFC, TKT, TLCD3B, TLR10, TM2D3, TMCC2, TMED10, TMEM130, TMEM132A, TMEM147, TMEM151B, TMEM160, TMEM178A, TMEM25, TMEM35A, TMEM41A, TMEM47, TMEM59L, TMEM98, TMOD2, TOMM20, TOMM34, TOPORS, TP53INP2, TPRG1L, TRAPPC3, TRAPPC4, TRAPPC9, TRIM2, TRIM3, TRPC3, TSC22D1, TSPAN13, TSPAN2, TSPYL4, TST, TSTD1, TTC22, TTC3, TTC9B, TTI1, TTYH1, TUBA4A, TUBA8, TUBB, TUBB2A, TUBB2B, TUBB4A, TUBB4B, TUBG2, TUSC3, TXN2, TYRO3, UAP1, UBA1, UBB, UBE2I, UBE2Q1, UBQLN4, UGP2, ULK1, UQCRB, UQCRC1, UQCRQ, UROD, USF2, USP11, USP31, USP33, USP5, USP54, VAMP4, VAMP7, VDAC3, VIP, VPS28, VSNL1, VSTM2L, VWA1, WDR1, WDR47, WDR82, WLS, WSB2, XXYLT1, YJEFN3, YPEL5, YTHDF2, YWHAB, YWHAG, YWHAH, YWHAQ, ZBTB38, ZBTB7A, ZC3H14, ZC3H15, ZDBF2, ZFAND5, ZFAND6, ZFP36L1, ZFR, ZFTRAF1, ZIC1, ZMIZ2, ZMYND11, ZNF385A, ZNF428, ZNF483, ZNF579, ZNF593, ZNF687, ZNF770
